Gene lists read by software from the paper's tables and supplementary files (Rummagene). Names were converted to human gene symbols, whatever the organism studied; row order is not kept.

Genes (15): ADGRB3 EGFR EPHA2 ERBB2 ERBB4 FBXW7 GRIN2A GRM3 NOTCH1 NOTCH2 NOTCH3 PIK3CA PTPRT TP53 TP63
Column: 42003_2023_5136_MOESM4_ESM.xlsx-Figure_5c-Gene_name
Caption: merged mutation data from normal oesophagus is available in Supplementary Table 2 of ref. **1**  Supplementary Data 1

Paper: PMC10356810
